Paper: PMC11061283
Gene lists read by software from the paper's tables and supplementary files (Rummagene). Names were converted to human gene symbols, whatever the organism studied; row order is not kept.

Column: 41467_2024_Article_47735.nxml-Table_1-Protein_coding_genes_in_the_region
Genes (9): TCERG1L, CNTNAP2, ELOVL6, IQSEC1, PTPRG, AGTPBP1, DLGAP1, FBLN1, SLC24A4

Column: 41467_2024_47735_MOESM1_ESM.pdf-16-TNFAIP6
Genes (15): ACRBP, TAPBP, COL11A2, CLEC1B, SLC24A4, WDR46, CLEC12A, NMI, CUTA, RBM43, RXRB, TNFAIP6, HLA-DPA1, CLEC12B, RING1

Column: 41467_2024_47735_MOESM1_ESM.pdf-17-THAP9-AS1
Genes (7): EPS15L1, SLC35E1, THAP9, GSTZ1, C19orf44, SCD5, LIN54
